Gene lists read by software from the paper's tables and supplementary files (Rummagene). Names were converted to human gene symbols, whatever the organism studied; row order is not kept.

Genes (7): ENO1 GAPDH LDHA LDHB PCNA PGAM1 PKM
Column: pone.0270364.s003.docx-0-Gene
Caption: Synthesis Kit (Takara, Japan), the qPCR method was the same as that of mRNA. **S3**  mRNA information of primer sequence.(DOCX)  Click here for additional data file

Paper: PMC9499212
